Source: Rummagene, which extracts columns of genes from supplementary tables. Genes are given as human symbols even where the study used another organism, and not in the table's order.

Genes (8): ATF4, ATF6, EIF2AK3, ERN1, GAPDH, HSPA5, HYOU1, XBP1
Column: cddis2016394x10.docx-0-Name_of_Primer_Mouse; cddis2016394x10.docx-1-Name_of_Primer_Human
Caption: Click here for additional data file

Paper: PMC5386351
